Paper: PMC7471811
Source: Rummagene, which extracts columns of genes from supplementary tables. Genes are given as human symbols even where the study used another organism, and not in the table's order.

Column: JO2020-6341093.nxml--Tumor_type; JO2020-6341093.nxml--Cancer_type
Caption: the potential targets, pathways, and related miRNA of lncRNA GHET1 had been systematically reviewed (**Table 4**)  Summary of lncRNA GHET1 with their potential targets, related genes, pathways, and function entered this studyNSCLCHCCBCESCCHNCBRCGCOSCPC
Genes (5): GC HYCC1 LSS MMP8 PC
